Paper: PMC8984247
Source: Rummagene, which extracts columns of genes from supplementary tables. Genes are given as human symbols even where the study used another organism, and not in the table's order.

Column: Table_1.XLSX-Supplementary_table_1-Unnamed_2
Caption: < 5 × 10−8 were extracted from the latest study by Zheng et al. (**Supplementary Table 1**)  Click here for additional data file
Genes (11): AKT1, BCAS3, CHPT1, FADS1, GSTA5, MAF, RER1, RGS14, SLC23A1, SLC23A3, SNRPF
